Gene lists read by software from the paper's tables and supplementary files (Rummagene). Names were converted to human gene symbols, whatever the organism studied; row order is not kept.

Genes (10): APC AR ATM CDK12 MYC PIK3CA PTEN RB1 SPOP TP53
Column: ijms-26-11049.nxml-Table_1-Gene

Genes (7): CHD1 MYC MYCN NCOA2 PTEN RB1 TP53
Column: ijms-26-11049.nxml-Table_2-Gene_Pathway

Paper: PMC12652532
